Paper: PMC11792593
Gene lists read by software from the paper's tables and supplementary files (Rummagene). Names were converted to human gene symbols, whatever the organism studied; row order is not kept.

Column: 13046_2025_3307_MOESM2_ESM.xls-List_of_32-component_signatures-Unnamed_1
Genes (32): ABCD1, ABHD3, ACADM, ACAP1, ACP5, ACTN4, ADAM28, ADAMTS3, ADRM1, AIM2, ASB2, ASGR2, ATM, B3GAT1, BTN2A2, CBX6, CCL3L1, CCR2, CD160, CD28, CD70, COL1A1, CREB5, GIPR, IL10, IL17A, MMP9, NOS2, NOS3, PDCD1, SNAI1, VEGFA

Column: 13046_2025_3307_MOESM2_ESM.xls-List_of_32-component_signatures-Unnamed_2
Genes (31): ADAM12, AHCYL1, AHNAK, AHSA1, AKNA, APOL3, AQP9, BIRC3, C1QC, CASP3, CD101, CD14, CD244, CD274, CD40, CD72, CDA, CDK5R1, CFP, COL1A2, CPA3, CSRP2, DAB2, IL17RA, KDR, MMP2, MRC1, SNAI2, TBX21, TNF, VEGFB

Column: 13046_2025_3307_MOESM2_ESM.xls-List_of_32-component_signatures-Unnamed_3
Genes (31): ADAM8, ADCY9, ALDH1A2, ARHGAP10, ARHGAP25, ASGR1, BRIP1, BTN3A2, C1GALT1C1, C2CD4A, CAPG, CASQ1, CD109, CD2, CD226, CHST15, CLEC5A, CMA1, COL5A1, CTLA4, DAPK1, DDX17, FLT1, IL1B, IRAG2, MMP1, MSR1, PDCD1, TNFRSF4, TWIST1, VEGFC

Column: 13046_2025_3307_MOESM2_ESM.xls-List_of_32-component_signatures-Unnamed_4
Genes (32): ACTA2, AHCYL2, ALDH3A2, AQP3, ATP10D, BACH2, BCL6, C1orf54, C2CD4B, CCL20, CCL3L3, CCT6B, CD163, CD1D, CD300E, CD86, CNPY3, CTSG, DLC1, EOMES, F13A1, FOSB, FOXP3, HIGD1A, ICOS, LAG3, MMP3, PDGFC, S100A12, SOCS3, TWIST2, VCAM1

Column: 13046_2025_3307_MOESM2_ESM.xls-List_of_32-component_signatures-Unnamed_5
Genes (32): ALCAM, ALDH9A1, APOBEC3A, ARHGAP15, BLK, C3AR1, CA2, CARD8, CCL4, CD200, CD207, CD37, CMKLR1, CNPY4, CSF1R, CXCL8, CXCR4, DARS1, DNAJC12, FCER1G, FGF2, FGFBP2, IDH3A, ITGA4, MMP12, PDCD1LG2, PGGHG, RRP12, TNFRSF9, UPK3A, VWF, ZEB1

Column: 13046_2025_3307_MOESM2_ESM.xls-List_of_32-component_signatures-Unnamed_6
Genes (32): ACTG1, ALOX15, B3GALNT1, BMI1, BTLA, CASP5, CCL18, CCL21, CCL5, CCR5, CD27, CD302, CD3D, CD83, CDH5, CPM, CREB1, CXCR2, DOCK9, DRC2, DUSP6, FAP, FCGR2A, FCGR3B, GPR183, GZMH, IL3RA, IL4I1, IRF5, L1CAM, MMP7, ZEB2

Column: 13046_2025_3307_MOESM2_ESM.xls-List_of_32-component_signatures-Unnamed_7
Genes (32): AMT, ANXA5, ATP5F1B, BBS12, BZW2, CCNB1, CD160, CD180, CD209, CD3E, CD80, CD84, CDH2, CEACAM3, CRTC2, EXOSC9, FCGR2B, FCN1, FGF7, FLT1, GNAI1, GNLY, HAVCR2, IL12A, LIPA, LRP1, MAGED1, MMP11, MMP25, MMRN1, NR4A3, SIGLEC1

Column: 13046_2025_3307_MOESM2_ESM.xls-List_of_32-component_signatures-Unnamed_8
Genes (32): ARL1, ATP5MG, ATP6V1B2, BST1, CCR7, CD19, CD248, CD33, CD3G, CD55, CD63, CD68, CD86, CRTC3, EZH2, FCGR3A, FGF2, FKBP4, FN1, FTL, GZMB, HAL, IL12B, IL17C, LAMP3, LRP1, MMRN2, NUCB2, PGF, PLOD2, ST3GAL6, TIGIT

Column: 13046_2025_3307_MOESM2_ESM.xls-List_of_32-component_signatures-Unnamed_9
Genes (32): ADAMTS4, ARG1, ATIC, ATP6V1A, CD151, CD27, CD36, CD40LG, CD69, CFL1, CFLAR, CLEC14A, COL1A1, COL4A1, COL6A1, CSF2, CXCL5, DEPDC5, DUSP2, FERMT3, GDE1, GLUD1, GPR18, HSPA6, IFNG, IL17F, IL23A, INKA2, LRRC42, NRP2, OFD1, VSIR

Column: 13046_2025_3307_MOESM2_ESM.xls-List_of_32-component_signatures-Unnamed_10
Genes (30): ADAMTS5, ATP5F1A, BCL2L1, CD38, CD47, CD83, CD8A, CDK5, CEBPA, CMKLR1, COL1A2, COL6A2, CYLD, DAZAP2, ESCO2, FFAR2, GM2A, GPSM3, HAVCR2, ICAM1, IL17RC, IL34, ITGA9, KDR, KLRC1, KLRF1, MARCO, OGT, OSBPL1A, PDE6C

Column: 13046_2025_3307_MOESM2_ESM.xls-List_of_32-component_signatures-Unnamed_11
Genes (30): ADA2, ANGPT1, C1QB, CAPZA1, CD48, CD79B, CETN3, COL4A1, COL6A3, CTBS, DAPP1, ELMO2, ETS1, FUT4, GUSB, IDO1, IL10RB, IL17RE, IL18BP, KLRC2, LOX, MAK, MMP12, NCOA4, PDE4B, PDIA4, PECAM1, PKD2L2, RNASE3, TNFSF4

Column: 13046_2025_3307_MOESM2_ESM.xls-List_of_32-component_signatures-Unnamed_12
Genes (27): ANGPT2, CD52, CLEC10A, CLEC17A, COL3A1, CSE1L, CXCL12, CXCR1, EXO1, FCRL6, FYN, GPR65, ICAM2, ICOSLG, IL1RN, IL23A, IL4R, KLRF1, KLRK1, LILRA5, MNDA, NEFL, P4HA1, PHLDA1, S100A4, SERTAD2, SNURF

Column: 13046_2025_3307_MOESM2_ESM.xls-List_of_32-component_signatures-Unnamed_13
Genes (28): CD53, CLEC4A, CLEC9A, EXOC6, FBLN1, FLT3LG, GEMIN6, GLIPR1, HIVEP2, IL32, IL5RA, ILDR1, ITGAL, KIR2DL4, LGALS1, MRC1, NOL11, P4HA2, PDGFRL, PLA2G4A, RDX, SIGLEC8, SIRPA, SPCS3, STEAP4, TEK, TNFSF9, VTN

Column: 13046_2025_3307_MOESM2_ESM.xls-List_of_32-component_signatures-Unnamed_14
Genes (26): CCNA1, CD59, CD70, CSF1R, GNLY, GSS, GZMM, IARS1, ITGAM, LAMB3, LAMP2, LONRF3, LUM, MAPK7, MARCKSL1, MGAM, MS4A6A, NCR1, NTRK1, P2RY14, PTGS1, RAB27B, RRAGD, SLC6A4, TMED2, VWF

Column: 13046_2025_3307_MOESM2_ESM.xls-List_of_32-component_signatures-Unnamed_15
Genes (26): BTNL8, CD6, CDH5, CEACAM8, COL11A1, CR2, CTSS, DACH1, ENG, GPT2, HAPLN3, IFITM2, ITK, KLHL7, LILRB5, MBP, MFAP5, NKG7, PARVG, PELO, PTGS2, RARA, RBMS3, REPS1, SH2D6, TACSTD2

Column: 13046_2025_3307_MOESM2_ESM.xls-List_of_32-component_signatures-Unnamed_16
Genes (26): CD68, COL5A1, CXCL1, CXCR2, DAPK2, EGR3, FCAR, FCRL2, GZMA, HLA-DMB, INPP5F, ITGB1, KIF11, KLRG1, KRT80, MMP15, MMP3, NCR3, NOS2, PLEK, PSAP, RNF125, RNF128, SCG2, SYNM, TNIP2

Column: 13046_2025_3307_MOESM2_ESM.xls-List_of_32-component_signatures-Unnamed_17
Genes (26): ABCA1, ADGRE3, CAVIN2, CCL2, CD7, DPP4, GNG7, GZMH, HLA-DPA1, HSPA4, IGF1, ITGB2, KNTC1, LAMC1, LAMC2, MMP2, PILRA, PNPLA6, PRSS23, PTGER2, RAB38, SH2D1B, SIGLEC1, SRA1, TMPRSS3, TNFRSF10C

Column: 13046_2025_3307_MOESM2_ESM.xls-List_of_32-component_signatures-Unnamed_18
Genes (22): ABCB1, AXL, CD96, GATA3, GZMK, HLA-DOB, HLA-DPB1, HSPB6, ITGA2B, KLF5, LCORL, LRRC32, NUF2, PDGFRB, PLAU, PTGES2, PTGIR, SIGLEC14, TMBIM6, TNC, TNFRSF11A, TNFRSF6B

Column: 13046_2025_3307_MOESM2_ESM.xls-List_of_32-component_signatures-Unnamed_19
Genes (22): ADAMTS12, BCL2, BIRC5, CFHR3, CSF3R, ELN, GABARAP, IFI16, IL2RB, ISM2, LMNB1, LSP1, MC5R, MPO, PDGFRA, PQBP1, PRC1, S100A8, SIGLEC6, ST8SIA4, TOX4, TREM1

Column: 13046_2025_3307_MOESM2_ESM.xls-List_of_32-component_signatures-Unnamed_20
Genes (19): ANK1, CDC25C, CDH2, CHRM3, ELANE, GPX1, ITIH2, LCK, LIME1, MICA, NDUFB9, PSAT1, S100A9, SLC18A2, STAB1, TAL1, TEX264, TREML1, UBA52

Column: 13046_2025_3307_MOESM2_ESM.xls-List_of_32-component_signatures-Unnamed_21
Genes (20): AMPD2, ANKRD22, CDC7, CLEC7A, CTLA4, GRB2, IKZF1, KDM4C, KRT23, LTK, MICAL3, MPL, MPZL1, NCAM1, PKM, PRTN3, RGS1, RHOA, TFEC, ULBP1

Column: 13046_2025_3307_MOESM2_ESM.xls-List_of_32-component_signatures-Unnamed_22
Genes (18): B3GALT2, CENPF, CLTB, COL23A1, CTSG, CYP27A1, FABP1, IL10, KIR2DS4, MS4A1, NCR2, NFKBIA, NKG7, PROK2, RTKN2, SFXN3, SLC25A37, TIPIN

Column: 13046_2025_3307_MOESM2_ESM.xls-List_of_32-component_signatures-Unnamed_23
Genes (18): C1orf162, CAMTA1, COL4A4, CXCR1, CXCR6, FABP5, HLA-E, KIRREL3, NRP1, PIK3IP1, PNOC, RALB, SAMSN1, SETD7, SIRPG, TNFRSF18, TNFSF14, TPK1

Column: 13046_2025_3307_MOESM2_ESM.xls-List_of_32-component_signatures-Unnamed_24
Genes (17): CCR8, CCR9, COL5A3, CXCR2, DHFR, FADD, PDCD1LG2, PTRH2, RETNLB, SDCBP, SELL, SIK1, SMAD4, SPIB, TREML4, UPP1, UQCRB

Column: 13046_2025_3307_MOESM2_ESM.xls-List_of_32-component_signatures-Unnamed_25
Genes (17): CD40, DAB1, EVI5, FCGR3B, IKZF4, IL21R, MFAP3L, NFATC2IP, PDCD6, RNF141, STX4, TCL1A, TIMM13, TRAT1, TRIB2, USP9Y, VNN2

Column: 13046_2025_3307_MOESM2_ESM.xls-List_of_32-component_signatures-Unnamed_26
Genes (15): CD177, DLEU7, GSTA4, IKZF2, KIR2DS1, MICB, MINPP1, PRDX1, PTGDR2, SEC14L1, TNFRSF17, TRADD, WIPF1, XPO6, ZAP70

Column: 13046_2025_3307_MOESM2_ESM.xls-List_of_32-component_signatures-Unnamed_27
Genes (13): CLEC4C, DOC2B, HELLS, IFT80, KIR2DL1, KIR2DS2, MSRB1, PAX5, PGLYRP1, RAE1, RPS24, VIM, ZCRB1

Column: 13046_2025_3307_MOESM2_ESM.xls-List_of_32-component_signatures-Unnamed_28
Genes (10): CD22, EMP1, EMP3, IL26, KIR2DL3, KIR2DS5, RAET1E, RPS7, TNFAIP2, XRCC6

Column: 13046_2025_3307_MOESM2_ESM.xls-List_of_32-component_signatures-Unnamed_29
Genes (8): CD300LF, F12, FCRL5, KIR3DL1, LAIR2, RPS9, SIGLEC7, UBD

Column: 13046_2025_3307_MOESM2_ESM.xls-List_of_32-component_signatures-Unnamed_30
Genes (7): ABTB1, ACTR3, DBNL, FURIN, IL4, KIR3DL2, SIGLEC9

Column: 13046_2025_3307_MOESM2_ESM.xls-List_of_32-component_signatures-Unnamed_31
Genes (7): CCL13, GAB3, IL5, KLHL21, NCR1, RAB1A, TYRO3

Column: 13046_2025_3307_MOESM2_ESM.xls-List_of_32-component_signatures-Unnamed_32
Genes (6): CHST12, FOSL1, GATM, IL13, PHRF1, SLA

Column: 13046_2025_3307_MOESM2_ESM.xls-List_of_32-component_signatures-Unnamed_33
Genes (5): CLIC3, GFPT2, HLA-DQA2, IL10, TSLP

Column: 13046_2025_3307_MOESM2_ESM.xls-List_of_32-component_signatures-Unnamed_34
Genes (5): GATA3, GPR25, IVNS1ABP, SIGLEC5, SLC7A7

Column: 13046_2025_3307_MOESM2_ESM.xls-List_of_32-component_signatures-Unnamed_35
Genes (5): CCR4, GREM2, KIR2DL2, SLAMF9, SPP1
